Paper: PMC12385545
Gene lists read by software from the paper's tables and supplementary files (Rummagene). Names were converted to human gene symbols, whatever the organism studied; row order is not kept.

Column: diseases-13-00267.nxml-Table_1-Target_Protein_Pathway
Genes (7): HDAC6, RUVBL2, ABHD6, NR1I2, LGR4, TACR2, PTER

Column: diseases-13-00267.nxml-Table_3-Markers
Genes (9): PTPRC, CD27, FCGR1A, CD38, CD69, CD8A, CD4, ITGAE, IL2RB
